Paper: PMC12866091
Source: Rummagene, which extracts columns of genes from supplementary tables. Genes are given as human symbols even where the study used another organism, and not in the table's order.

Column: mmc3.xlsx-Sheet1-Gene
Genes (227): MINK1, MSH4, CBLL2, PCDHB2, IFITM2, PIK3CA, PIP5K1B, NSA2, KCNG3, ACTA1, CATSPER2, ASB17, FKTN, ALPG, POTEE, RHOXF2, PPIL4, C11orf96, MOB1A, TFE3, COX10, OR10H1, FRMD4A, RFWD3, OR4K15, ZNF687, FRYL, MYO3A, PYGM, ZNF646, RAB6B, CTCF, HLA-C, GPS2, IQGAP3, CDC45, GPR149, LIFR, ZNF607, PIAS2, RBL2, CPSF1, EIF4B, PIGY, MTMR2, PGAM4, HLA-DQB1, CCDC18, ASCC3, ELAVL4, SLC8A2, STKLD1, HAT1, MYH4, ATXN3, LMF1, EXPH5, ZMYM2, CALR, HS6ST1, NDNF, VCF1, COPB2, AKT1, TYW1, GDA, AKAP5, CCDC178, SVIL, GLI1, GPSM2, KIR3DL1, SLC22A10, WDR86, TAS2R30, PHKB, SRRT, FEN1, MEAF6, PLIN4, EVC, TAOK1, HLA-B, SORL1, TIMCC, CDC123, RAVER2, AARS1, NOTCH2, ESRRA, COL5A2, MBD1, RELCH, CTSC, CACNA2D4, CYP2D6, KRCC1, NT5C3A, PABPC1, SERPINI2, PDLIM3, SLC47A1, YLPM1, PRMT2IP, KIR2DL3, CEP135, DDR1, ABCB5, KDM6B, PDPR, FCGBP, ANXA11, TLN1, ST6GALNAC1, CNTNAP3, CELF4, KRT6A, ACAP3, LTBP3, GPI, RGPD3, SNX5, PRAMEF27, PAM, OXCT2, GCN1, KIAA1217, COX7A2, CFAP20, HLA-A, LRCH2, BTBD2, RBM33, KCNC3, TTC28, SUSD2, KDELR2, CUL9, RSRC2, CFTR, NAGPA, ZNF418, RPP14, GSX1, BACH2, ZNF653, C8orf34, TMOD2, AOX1, MUC16, COL28A1, HLA-G, ANXA8L1, JAG1, KMT2C, MAD2L1BP, PI4KB, RNF213, CD180, RANBP2, AHNAK2, KRT18, MORC2, NPC1, ADRB2, POTEI, WDR81, HYDIN, MED16, TLR1, NOTCH1, SLC12A5, DDO, SFRP2, LHCGR, PLXNA2, SH2D3A, SLC25A5, KCNN3, RNF157, MEI1, KRTAP9-2, RETSAT, ST7L, H1-5, SOD3, USP11, RSBN1L, TUBB8, TPTE2, EP400, OR10C1, EMC7, TRERF1, CCDC102A, CPEB2, SPANXB1, PCF11, STAU1, ST6GALNAC6, SNRNP200, ZFHX4, PRAMEF6, ATF6B, PPIAL4G, PTMA, APC2, SCN1B, CREBRF, FOXD4L1, CLDN19, PABPC3, ATP2B2, CSK, PFAS, TAB2, TSACC, MAP3K10, LEF1, BEST1, LILRB3, PLAUR, MED13, PPP1R13L, ZNRF4, CCDC158, TCOF1

Column: mmc4.xlsx-Sheet1-Gene
Genes (352): GDF6, CSF3R, PLEKHN1, RIMKLB, CHD1L, PDCD7, CNN2, CHD4, SLC29A3, ASPHD1, KCNJ3, RET, ZNF548, LETMD1, SLC16A2, TSHR, BSN, NECAP1, OR10H2, MTRR, BSX, OTOF, VAV1, COL12A1, OR10J5, MEN1, BRIP1, BICC1, NOVA2, KIF1C, MYBPC3, TRPC1, SLC5A5, BSCL2, BRWD3, STAT4, PPAN, URB2, GXYLT1, GDPGP1, SDCCAG8, MUC6, CBY3, MAP3K12, ANK1, MUC4, NAMPT, MMD2, SIPA1L3, ADAMTS14, CSK, AK2, NHP2, SYNE1, ATXN3, DIPK1C, FOXD4L1, KANK2, TAS2R19, STT3B, HRC, DAPK1, TBC1D2, SUOX, TOPBP1, PCNX3, BIRC6, CAPN1, OR5B2, ACACB, KIF7, CYP11A1, GINM1, FREM2, LRRC4, NOTCH1, SLC8B1, PRRC2B, OR10H1, AKT1, POLM, CNGA1, ASXL3, GALNT8, MYO1B, WDR44, UBR5, FRAS1, AP3B1, ATAD2B, SYVN1, SHOC1, KCNIP2, KEL, BAZ2A, GALR2, WDR6, VANGL2, POU5F1, RFPL2, ATRNL1, PLIN4, PRMT6, FLVCR1, LRWD1, FRYL, TNXB, OSBP, LRRN2, TEPSIN, ZC3H12A, GLI3, CEP72, TRIM43, ARRB2, CDYL, CLRN2, SNAI1, CNOT3, NSL1, B3GALNT1, DDR2, PTGES2, GPD2, NR0B2, PIP4K2B, ALPG, C1orf56, GRM3, DCST1, PI4K2B, ARMC3, MDM4, NRP2, SLC4A5, RGL3, ZPLD1, SV2C, MYH7, KMT5A, DNTTIP1, PDHA2, MIS18BP1, NOTCH3, FAM221B, ADAMTS13, DNM2, TANK, KATNIP, TP53, GPR179, KRT18, CREBRF, AFDN, KIR2DL3, TMTC4, PRAMEF27, NRDE2, HIVEP3, TCAP, ODAM, TENM4, DYSF, LRRTM1, ACSL3, MELTF, OXCT2, RNF17, TAOK2, COA1, OR10G9, PGLYRP1, PTPRE, PRKAG2, PRKD2, AGER, HLF, LONRF2, FMN1, PDZD8, RNASEH2A, MGA, MPHOSPH9, NPBWR1, CA9, PKN2, HLA-A, CNGB1, WNK3, ACKR5, CPXM1, SARM1, VPS13D, ARID1B, TMEM123, NOD1, PKD1L1, CNNM2, HNRNPU, B3GAT1, GALNTL6, DIP2C, COBLL1, POFUT4, GGT5, ALS2CL, MMD, BLTP1, PERP, PIK3CA, STARD4, SCFD2, SCFD1, ATP1A1, WDR3, PRAMEF20, SLC27A4, SPRED3, RPGRIP1, ZNF827, HRH3, SSTR5, ZNRF4, MMUT, EP400, AKTIP, RBM24, ARMCX3, ZNF181, RUNX1, ZNF587, CALHM4, PLEC, MTCH2, FAM135A, PLCE1, ZNF80, CNTRL, SLC22A24, IGSF9B, UBE4A, DOC2A, HBS1L, HYAL3, CTBP2, ABCA7, ADIPOQ, SF3B1, DNAH1, TUBB8B, DOCK11, PPM1B, SCN11A, HLA-DQB1, LAMA1, TRIM65, COL9A3, GTPBP8, CSMD3, SMARCA4, HIPK4, KCNQ5, CEBPE, MYCBP2, ADSL, HLA-DRB5, NHLRC1, SLITRK6, CFAP20, PTPN7, RNF214, ZDHHC5, BTNL8, RGPD3, EPHA5, GPR107, ACTR3B, TBC1D23, DPY19L3, COL4A5, KLHL1, DSP, SUSD2, CCDC106, CLDN14, MACF1, ADAMTS7, AARS1, ANK3, VARS2, GPR35, FAM8A1, HMGXB3, ZBTB24, C2orf78, ANKHD1, RETSAT, CSMD2, WASHC2A, PRF1, GTF2H3, SEPTIN10, B4GALT1, DOCK7, PEG3, NTNG1, ABCC11, MDM2, ZSCAN25, KCNK16, SZT2, SPHKAP, GRID1, CAPN11, CDCA4, RHOA, ATP6V0A4, KRT6C, SVIL, NAGLU, RPL5, RYR2, TAS2R30, TRPC4, ARMC7, TPPP3, TCTN1, HNRNPDL, MTCL2, GPR6, SLC35A2, SPAST, USP54, SPIB, DSPP, SHKBP1, NEB, COPB2, SLC27A5, GLO1, PCDHGA5, KCNJ18, SKIDA1, HAUS6, RPS2, CDK2AP2, LAMA5, EPB41L4A, MICU3, PCDHA3, IRF2BP2, ATP5F1A

Column: mmc6.xlsx-Sheet1-Hugo_Symbol
Genes (48): SVIL, MOB1A, PRSS1, CALR, SNX5, PABPC3, SCN1B, CCDC158, ANXA8L1, ZNF717, COL28A1, WNK2, ASCC3, ABCB5, GPI, NSA2, PHKB, SERPINI2, CCDC178, GDA, SORL1, RIT2, KCNJ18, TAS2R30, C2CD3, CEP135, PDPR, RBMX, TPTE2, P3H4, RPP14, LIFR, PPIAL4G, PRAMEF27, JAG1, SFRP2, PIAS2, CTC1, MSH4, MYO3A, LHCGR, RAVER2, GPSM2, SUSD2, EVC, HAT1, RRS1, CCDC18

Column: mmc8.xlsx-Sheet1-Hugo_symbol
Genes (1803): PRRG2, TELO2, PDE6B, ZNF530, CDIN1, POMT1, ZNF732, SERPINE2, PLOD3, LTBP1, DHODH, GPRC6A, VNN2, CLRN2, GABBR2, ZCCHC12, ARMC10, ABCD4, KRT6B, OR10G9, MUC4, TMEM67, RPS2, PSEN2, PCDHA13, DOP1B, PPIB, TMED10, NEUROD2, FMO3, ATP2B2, SULF1, PYGB, TSPAN15, TENM2, COL12A1, SERINC5, CDH19, TCF7L1, PARP8, SLC4A3, CA9, SLC26A3, DNAJC28, TNS1, SUPT16H, UBE2O, KCNC4, NPHP3, PLXNA4, ENO1, ADAMTS16, SMYD5, LAMA4, DNAH7, ZNF717, ZNF598, TRAPPC4, AMER3, RBL2, RET, CDH8, ISX, CERCAM, SKOR2, SLC26A4, EPRS1, DNAH11, VARS2, PHLPP2, DHRS1, ARHGAP35, HBE1, PLCG1, RCAN3, SLX4, PNPT1, C19orf53, C1orf56, CCT5, RBM24, WWC1, MDM4, CDC42BPB, TBX15, ACTRT3, ATRNL1, KRT13, MAGEC1, MICU3, PCNX3, CLDN14, DOCK9, CHRNG, CDC14B, GLDN, OXCT2, COL22A1, FRYL, PRDX3, GXYLT1, TUT4, CDK2AP2, CCDC106, CRIP1, FHIP2A, SORBS1, TRIM43, ACAA1, ACTR5, CSMD3, TRPC4, PCK2, SCIN, ANAPC2, FCGBP, WDR38, CAPN13, PLIN5, CHAF1B, UHRF1, CPXM1, PRRT2, PAX9, ZNF721, FOXD4L4, LRRTM1, MYBL1, GEMIN5, ZNFX1, PDXK, OR4F15, DAB2IP, GIT2, HOXD13, NPBWR1, GNG13, STXBP2, ZNF439, PRAMEF27, UGT2B4, DNAI1, LAMA1, NR1D2, NEB, COL4A6, CREBRF, GSPT1, SCNN1B, PXMP2, WIPI1, LGALS13, SLC7A14, BPTF, MYCBP2, SLC17A3, NCS1, WDR44, MAP3K5, AGAP2, TGDS, NID2, SPHKAP, APC, KIDINS220, HPS4, AARS1, RNASEH2A, SNW1, HNF1A, SLC4A1AP, POGLUT2, H6PD, TUB, MYH15, SBF1, ZC3H12A, CBY3, PCDHB10, PCDHA3, MYH7, HNMT, M6PR, SYNJ2, CUL7, NOX4, CHM, UBQLN1, DISP3, TEX14, LRRC4, RCE1, ACAT2, EPHA7, ZNF234, SLC6A7, ASXL2, ATP8B4, MEX3A, PRKAG2, MEGF10, PPIL6, STN1, EPX, CATSPERB, C3, TATDN1, OTC, ALMS1, GIGYF1, ARRB2, AGPS, PRSS8, RFC4, SLC3A2, HRH3, GRHPR, CHPT1, RAPGEF4, USP51, MTR, HABP2, MGA, ERCC6, CNGB3, CABIN1, OR10G8, UROC1, FSIP1, TCEA2, RRP1B, BRIP1, HOXC8, ZG16, GNB5, TCF20, MYH13, SPTA1, COL16A1, GPC6, ST8SIA2, ZNF548, MSI2, AKTIP, SLC7A8, KMT2C, ZNF841, TENM4, MASP2, GREB1, CYP26B1, MYO5C, SDHA, B4GALT1, VDAC1, ITGA1, SYN2, NALCN, GCAT, DUSP16, VNN1, UGT2B15, PKN3, MECP2, CCDC42, AMELX, NCAPG2, RNMT, ECSIT, CAND1, NDUFS8, HLA-DRB5, SV2C, C1orf115, TENM1, SMR3A, UGGT1, MCEE, OC90, SUOX, CNN2, MKKS, RYR2, PLP1, UPF1, PLCH1, MICAL2, FBXW5, MACF1, RNASE1, PTPRE, MYBPC3, PI4K2B, MT1B, MELTF, LRRN2, TMTC4, RMND5A, DUSP5, DOCK7, TMPRSS3, CST2, TOPBP1, KRT34, EFNA3, KIF26A, HLF, PRAMEF20, GABRA6, KLKB1, NDUFAF5, SPHK2, CMTR1, INPP5B, KLHDC7A, ABCB10, NIPAL3, IRF6, HOOK1, TARBP1, RP1L1, PKHD1L1, CDYL, KLHL29, ATP5F1A, TMEM14B, PCDHA10, KRT28, TMC7, PTPRB, ALDH3B2, HTRA3, TMC1, VPS8, MAN2A2, STYXL2, RSRC2, TBC1D4, KXD1, DNAH3, OR10H2, KMT2D, NUMA1, UBR5, HOXC10, FAM8A1, TRPM2, BRWD1, PCDHGA8, VPS35L, FRAS1, PYROXD2, PLCZ1, C2orf78, ZZEF1, ELAPOR2, SI, PRRC2B, SDK1, GTF2A1, AGMAT, LRRC61, ABCA8, SDR39U1, C11orf65, PRKCB, PRKN, SERPINA1, KIR2DL3, SNAI1, CFAP20, GPRIN3, RNASEL, DBH, GINM1, DNAH1, ASIC5, SYNE1, HLTF, PLXDC1, ABCA7, PYGL, SYT4, STK3, NUP155, PI3, LARGE2, FKBP9, SEC24D, TMEM200A, DNAH10, UMODL1, PRF1, DGKG, FLNB, MYO18B, TAGLN2, LRP2, BOP1, CAPRIN2, SLC12A3, EXD3, OR5H15, PRSS3, NLRP7, TAS2R30, MEP1B, FOXQ1, KRT8, SCN7A, FMN1, NAGLU, PTPN13, AMY2B, DNAAF5, TRIP11, SLC18B1, CRTAC1, CAPN11, AGBL5, RYR3, CCDC9B, SVEP1, PAX4, MYH2, SLCO1A2, CLDN3, GBP1, HLA-DQB1, PPP1R14D, HACD3, TPCN2, ATP2B4, SIPA1L3, OR5P3, ATP4A, ATP6V0D1, UBE4A, RGPD3, BCO1, POT1, SORL1, CELA2A, SUMF2, NT5C3A, SLC27A4, BRPF3, KSR1, TOP3A, CYP27A1, SCN8A, ANKRD31, KIF13B, LNX2, PLXNB1, ZNF571, RNF157, GNAT3, HPF1, GPR155, GON4L, TACC2, TP53, HIPK4, LONRF2, COLGALT2, PHKG1, MRPL44, MYL2, GATAD2A, CROCC, ILDR1, DNM2, CAPN5, GCA, MAML1, VPS13D, NHSL1, RAX2, DPP7, MMP9, KCTD20, KIF5C, PRSS1, BTNL8, KRT16, POU1F1, RNPEP, MTCL1, GRB10, FHOD1, HCN3, RETSAT, EMILIN3, KCNB1, RABEPK, IRAK4, PPP1R12B, F5, EPB41L2, DOCK10, CYP4A22, TNFRSF13B, ABCC5, GPD2, CCDC124, NRBF2, NARF, NEK5, NOL6, FRMD5, RAD18, ZNF469, PEG3, IVD, RDH11, ZNF195, NINL, ZHX3, RANBP17, DCAF15, NUF2, ABCA4, SLC8B1, TMEFF2, PHF20, LRP5, TRPM3, ARMCX3, IL23R, SRCAP, ATP6V0A2, DTX4, PLK4, HSPA6, FAH, LMOD2, RHCG, DNAH8, ULK1, TBC1D8B, BRD10, ALDH1B1, DIPK1C, RNF183, EHD2, VPS41, AIRE, OR52D1, COL5A2, ABCF3, ADCY8, DLGAP5, HINT2, NRXN3, SCN9A, AKAP13, NDUFV1, SLC7A11, LMNTD2, URAD, OMA1, DGKE, COL7A1, OMG, CRISPLD2, ADARB1, RAG2, SBDS, BBX, PARP1, ASCL3, GJB7, GJB4, DDR2, GALNTL6, PTGES2, LRCH4, TRPM4, COX20, CHD1L, MRPL4, ACCS, ACOX3, MANBA, MYH7B, EPHB4, CRACD, TDRD6, HYAL3, PLIN4, PTPRM, SLC29A3, H2AC7, MRPS9, NRP1, P3H1, CD36, WBP4, PLEC, TCAP, PLA2G4E, TMEM38B, TGM3, RBL1, STARD4, ZMIZ2, SHKBP1, ADGRL3, MARK1, RHOA, LAMB1, H2AC4, TRPC1, MYO1D, AGER, KIAA0753, DPYD, ABCC4, OR52E6, SHISA6, ANKLE1, STOML3, ABCA6, CNGA1, SACS, SLC2A7, ATAD2B, ATP12A, ARHGAP4, RPL5, TCTN1, NOVA2, ZSCAN22, MRC1, ZFP42, FBLN2, POLM, SLCO1C1, SLA, CHMP2B, MYO5B, CDCA4, STEAP4, AK2, SZT2, CFAP45, ENG, PRAMEF10, ANKRD2, SEPTIN8, GLP2R, MYH6, LNX1, PSG9, KIAA1671, SCYL3, POSTN, AP2A2, LILRA6, KIF15, PGLYRP1, NDUFA9, CNOT3, OR10H1, SGCZ, WDR11, WNK3, PKD1L1, FBP2, TLN2, TBX3, CYP4A11, ZCWPW1, MTRR, DNMT3A, FOXN4, RNF20, SNX21, KCNN3, GLI3, AP1S3, LMF2, AGL, PDZD8, NTRK3, NRDE2, TNIP3, SELE, NDUFA10, KDM1A, OR56A1, ITGAD, SEPTIN10, BRWD3, NBPF12, NECAP1, NAV3, PLEKHH1, TRPM1, SLC12A8, MYO15A, HECTD4, NOTCH1, SLFNL1, RNF214, NDUFS3, MGAM, TBC1D2, NPTXR, GSTO2, DHFR2, NRG3, PTPN7, CELF4, CUL9, SLC11A1, CACNA1S, DBX1, FHL5, TYR, CNTNAP4, POTEE, ARRB1, NTNG1, KPNA7, MYO9A, CCDC172, APOD, AGAP6, LDHD, RPGRIP1, TEX11, DIP2B, COPB2, MVB12B, SLC4A5, PCDHA11, PDCD7, KEL, ARHGAP20, SCFD1, IFT74, SPATA31A6, SEC14L3, BTBD9, DPY19L3, SIX6, NXNL1, ZNF181, DUSP23, SLC7A1, KRT5, BICC1, TRRAP, EPHA3, KCNK16, CTSF, HGH1, STS, SLK, RLBP1, CCBE1, ZPLD1, DCDC2, BIRC6, LAMA2, RFC3, FILIP1L, UBE3C, AP3B1, ACOXL, SLITRK1, WDR3, OR52A1, SETD5, EHF, ANKRD30B, STOX2, SLC25A41, NOTCH4, H1-2, GPR107, COL6A2, NAMPT, CAMSAP1, STAB1, NPIPB15, ALPG, ADAMTS13, FRG2C, TTR, SPATA45, SLITRK6, TLR4, SETD1B, CNGB1, GJB2, CHRNA5, ASB5, GRAMD1A, TNNC2, RBM20, GADL1, MSH2, KIF7, TRIM65, DNAJC15, ABCA3, TFR2, PSEN1, TMPRSS11F, PKP1, ARMC3, GPR35, HFE, ABHD12, ACAD10, SCFD2, FREM2, TUBB1, MGST2, HIVEP3, MED13, TANC2, KRT33B, CTBP2, DNAH14, DSC3, CYP2E1, PJA1, MIF4GD, SYVN1, FBXW12, ADSL, KY, AEBP1, APBB2, GPR6, MYH10, MAS1L, TEPSIN, OR51I2, MYBPH, COMP, SF3B1, PAPSS2, EP300, GGT5, PRSS2, ITIH3, BCR, ANKZF1, KLHL4, AGPAT2, KCNQ5, ITPRIP, DNAH9, VWA5A, SPDYC, RIMS1, NDUFS2, POU5F1, PRTG, PHLDB1, ALK, ATP1A1, ENPP5, GLB1, PLA2G4D, SLC35A5, ERCC6L, PCDHGA5, ERCC6L2, PHKB, TBC1D23, DCST1, OR10J5, MTHFD2L, DNAJC5G, PIKFYVE, PIGQ, DGKZ, SLC35A2, ANKLE2, TPSG1, NOS3, ATAD3C, FKRP, CAPN2, AHNAK2, CC2D1B, HKDC1, CHST15, CAPN1, STAG2, COL6A6, OR2AT4, DIP2C, GPSM2, ZNF43, LRP4, CLCN4, GALR2, RPGRIP1L, TFAP2D, TAS2R19, SLC22A16, SACK1B, OSBP2, PKN2, PEX6, MMADHC, SARAF, WRNIP1, GMPR2, ZNF768, NKX2-6, LILRB1, RNF17, COL4A5, ABCD3, KRT25, ABTB2, NAA11, NTN1, EPHA5, ABCB8, B3GALNT1, XDH, TPMT, GYG1, APEX1, AKT1, CCT2, TANK, POM121, PSMB10, NAGA, MROH1, MBD1, ATP10A, MPHOSPH9, TCF7, ADAMTS8, DAPK1, FCN2, ATP6V0A4, ZNF208, MBL2, MUL1, ADAMTS7, CALR, TUBB8, ACAD8, TTF2, ABCB4, TASOR2, CASP9, ATP6V1D, NOD1, MTO1, TBR1, LCMT2, CHEK2, MMUT, BSCL2, WDR6, NDUFS5, STT3B, FZD1, OR7G1, COA1, ITLN1, GBP3, KCNJ12, B3GAT1, MMD, ZNHIT6, F11R, KCNJ11, DCBLD1, BAZ2A, SHOC1, SRPRA, MYH1, MRGPRX4, PNLIP, VAV1, KIF6, WASHC2C, VCL, PLEKHN1, DNTTIP1, SVIL, HDAC10, NUTM1, GRID1, ARHGAP31, ADAM19, KCNJ18, IFNE, DSP, PFN4, MTCL2, FAM114A1, SUCO, CMA1, KNTC1, DDO, NFYC, HRC, ABCC11, HNRNPU, RHBG, TRPC7, NPL, COQ3, NAV1, ACKR5, PAX8, RYR1, DLG5, PDE10A, OTOF, HHATL, CHST6, BBS10, ALDH1L1, ACTBL2, CRLF2, ASXL3, PDE11A, WDR36, GIMAP2, NFAT5, PADI4, ACOT8, GOLGA4, KRT32, POLQ, LPA, POFUT4, TEKTL1, OPHN1, TNRC18, SERPINB3, ZNF837, GKN2, P2RX1, CNTF, CP, CCDC90B, CAMK2A, EDN2, PAX3, JAML, MOCOS, PAICS, UQCC5, GRM3, CEP72, SLC22A24, GUCY2C, MAP3K7, MTHFD2, CHD9, ALDH6A1, KRTAP10-12, SVOPL, HERC4, KCNIP2, CEP128, KLHL1, DOCK11, GANC, ARID2, GBP4, ZNF763, FBLN5, CTDP1, RREB1, PARP4, GPR143, SETD1A, TCIRG1, ATXN3, KRT9, GRM1, TUBB2B, TRPV4, MDN1, ALDH16A1, KCNH6, TTC31, KRT6C, WDFY4, CCR2, ZNRF4, KIF13A, CEBPE, MAP7D3, NBEAL2, FGA, OSBP, HMGXB3, PPWD1, CR1L, BAAT, SMPDL3A, CNTRL, CLTB, MDM2, CCDC13, PPARA, ATP1A4, TBC1D9B, HOMER2, NVL, SMARCA4, GPR152, BCO2, TTC19, ARSB, PRND, KIR3DL3, CFTR, WDR53, COL4A3, OR5M9, SLC27A5, FAM194C, CYP2F1, WDR27, PRAMEF17, USP31, DNAH5, ADIPOQ, TK1, KCNJ10, KHK, TRPV1, THBS2, SLC6A9, SLC26A7, VCAM1, ENDOU, GALNT8, MAN2C1, TRPC6, KCNG3, GJA8, GLO1, LILRA2, IRF2BP2, CRYBG1, ARID1B, SPART, IGSF9B, POLG, COL10A1, IRF2BPL, EXTL3, KIF19, EPB41L4A, SPIB, CAMSAP3, ABCB6, DST, SH2D1B, CHD4, FRMD4B, SH3PXD2A, ATP2C1, PRUNE2, ZNF587, CSF3R, BAHCC1, GGTLC1, KIF1B, BLTP1, BDKRB2, LRP1, CELA1, RPL14, SND1, RUNX3, MSMO1, LPIN3, MYLIP, FAM135A, CTNS, HOMEZ, CREBBP, MYOF, SLC25A5, CNNM2, PABPC3, ASPSCR1, OR14J1, SSTR4, GPR179, PCDHB14, MEN1, GCDH, SDF2L1, RBMX, TBX6, KCNQ2, MBOAT1, RAB20, ATP5PD, ASPHD1, PCK1, RIC1, ANK1, GDF5, ARSH, CATSPER2, CACNA1F, CLBA1, SPTB, HMGB4, LRBA, VRK3, ZNF80, SH3GL2, SMC2, ABCA13, LEF1, HNF4A, PTPRH, PABPC1, COL13A1, URB2, PTPRT, KIF1C, COL28A1, SPAST, SLC5A5, NRP2, SPG11, DRP2, MATN3, ANO10, NSL1, STOML2, ZNF343, MEI1, TTN, OR5B2, MATR3, ITGB6, AFDN, TNXB, CSMD2, ZDHHC7, TLCD2, DNAJC14, CSMD1, SLC22A1, ABCB1, SCUBE2, APOH, THEMIS2, IRF2BP1, JPH2, STX10, INSRR, BTBD8, CCDC82, SLC27A2, VIT, CEP350, ALDH9A1, GTPBP8, CEACAM1, ACSL3, CAMTA2, ECHDC1, LILRB2, TMPRSS9, MEP1A, CRMP1, ANKRD16, ZSCAN25, GPRC5D, HECW1, FBXO30, ZBED5, MYO1E, ZNF214, LAMA5, PRRG4, SLIT2, PPM1B, IQGAP2, MMD2, NPHP4, RBM45, COLEC11, SLC16A2, KCNH1, MMP10, CHAT, PARD3, SLC7A13, RGL3, SRRM2, RUNX1, ASS1, H2BC4, PPP1R9A, UGGT2, PDHA2, CACNB2, HAVCR1, EP400, NID1, KLHL31, SLC12A9, KIF4B, OR8I2, CCR9, USH2A, SREBF2, OVCH2, PCCB, TPSD1, MYH8, SSTR5, TMEM53, FARP2, ALS2CL, ACAN, SDHB, LRRC41, HK3, C5AR2, CALCOCO1, MUC6, GRM7, COL11A1, TDO2, PROKR2, HBS1L, ACSM3, CADPS2, SEC24A, NSFL1C, USP24, JARID2, RNF217, GABRR2, SLC4A9, MT1X, AMPD1, HOXB13, TUBB8B, SLCO2B1, ARHGEF5, ODC1, MAP3K1, TG, TRIM45, PMPCA, MYH14, LETMD1, FMO2, WASHC2A, PKM, ABCC3, PCNT, SLC22A14, FOXD4L1, GDPGP1, SDHD, SRGAP3, PERP, PCDH1, OR51G2, FOXM1, WDR87, EDA2R, LRIG1, RNF212, EPS8L2, COBLL1, PIP4K2B, MCCC2, NMNAT2, ALAS2, OBSCN, POLN, DCHS2, ACTN4, SYTL1, KCNJ3, USP4, MANEA, NKD1, TAF1, ZDHHC5, TNFRSF17, COL9A3, CALHM4, PPP1R16A, ESPL1, BRF1, DNAJC13, TAF5L, CHRNA1, DNAH17, MLH1, FBN3, ZNF630, ABCC2, COL4A2, SIGLEC10, CACNA1H, BSX, GTF2H3, TJP2, CPT1C, SUSD2, SRMS, COL14A1, CDAN1, MTNR1B, ZNF862, GMIP, RELN, MSH5, ORAI1, MAP3K12, ZNF425, MKI67, SOS2, GJB3, HELZ2, CMKLR1, CSN1S1, LDHAL6A, AK7, RSF1, MYO7B, SORBS2, HNRNPDL, SCN10A, LLGL2, MYO1A, AVPI1, TBL3, ZBTB24, COL17A1, PDE6C, COG6, CEP78, MRPS17, SLC2A8, VANGL2, BRCA1, TSPAN1, KIAA1143, DENND4B, EPB41L3, CNGA4, PSPH, ACACB, RAP1GAP, GALNS, SERPINH1, POLG2, PCSK5, KCNA5, ZNF106, MYEF2, DSG2, HIVEP1, GNS, CACNA1D, MOGAT3, LIG1, RTN4, MANEAL, ITPR3, KDM2B, SPRED3, MRPL51, COL20A1, MIB2, MYH9, AMDHD2, MIS18BP1, TBC1D24, KIF11, CERS2, HTR3B, IGFBP5, USP54, TERF2IP, ALDH7A1, FNDC5, TPPP3, SLC7A2, NOP56, DUOX2, RPF1, ABCA5, ANKRD17, CFAP20DC, SEMA4D, LCLAT1, OR6K2, LIPJ, KCNQ4, ASPHD2, F13A1, TTLL4, ANOS1, VMO1, ANKFY1, EMILIN2, MRPL2, SPNS2, CTSB, ATXN10, BSN, KRT82, DEFB119, LMNTD1, CLDN20, TMPRSS5, FBXO44, DUSP22, GLDC, MTCH2, TSHR, PLB1, NHLRC1, GP2, KIF17, ANK3, SH3TC1, EYA2, KRT14, PLEKHG2, PRMT6, NHP2, ORMDL2, ESRRA, UBA7, EEF1AKMT1, SDCCAG8, NLRC3, PLCXD1, LRWD1, NMS, ZSCAN2, TSC2, MXD4, BTD, DSPP, CNTN1, LIPK, NR0B2, GPBP1, ABCC1, CASKIN2, FLVCR1, TRAF3IP3, KRT18, ZIM3, PRTFDC1, UMOD, PIK3CB, GOLM1, DOCK4, WDR76, COL15A1, KIAA0408, PAK5, KCNH8, BRCA2, MFN2, GORASP1, HSPA4, EEA1, FANCI, TAOK2, ATG14, VLDLR, RAD21, PLXNA2, PTPN3, ZNF827, NCOA2, SLC29A1, ADAMTSL2, MARCHF2, DUS2, HNRNPUL1, PAH, SLC2A9, KRT77, ACVR2A, NR4A1, BANK1, ARL11, SKIDA1, ARHGAP19, FLVCR2, SLC5A10, ILK, RIMKLB, SOX30, CHL1, PRKAG1, ZPBP2, ALX1, VPS13B, NEFM, PLCE1, EDA, KCNE2, IDS, MLKL, SLC13A1, METTL3, PRR19, CHRNB4, LMX1A, RAB40B, PIK3CA, LRRC27, ECM1, COL6A3, PAM, ZC3H15, SCN11A, SPTLC1, ADCY7, ABCC6, KIF18A, HLA-A, SLC5A8, SHCBP1, MYOCD, ELSPBP1, NCKAP1L, LHCGR, CFP, ACTL7A, MCF2L2, CTNNA3, KRT74, SHB, LOXL4, SYNE2, NOA1, RIT2, APOB, LCAT, SLC16A9, CATSPER3, WDR93, CHST4, LIMS1, PRKD2, PLAAT5, P2RX6, CNGA2, ROGDI, VWA7, SH3RF1, CLCN3, GDF6, KATNIP, GPI, MC5R, TENT5A, CMTR2, SPTBN5, NFATC3, AKR1A1, TEX35, PCDHB8, BMPR2, PDS5B, THSD1, NGEF, STAT4, CYP4F11, HGF, DENND1B, NOTCH3, DNAAF11, OR10A6, TNFRSF10A, MICAL3, ARFGEF2, TCP11, ZFYVE26, NPC1L1, ACTR3B, COL9A2, CPD, CHKA, TTYH3, COL4A4, SMYD1, PFAS, TIAM2, METTL23, FER, SARM1, DOC2A, SPATA2L, GRIK4, COL5A1, POFUT3, KIF22, MLXIP, MYO1B, ZNF319, DYSF, ARHGAP17, STXBP4, COL24A1, ANK2, DUS1L, HEATR3, ARMC7, CYP11A1, MC3R, OR13A1, ASAH2, ABCC12, UPB1, FIGNL1, HAUS6, BMP2, CNTN5, MLH3, KCNJ2, GFAP, SPOCK2, ABCA10, RGS22, NR1H4, MC1R, KANK2, WFS1, SHROOM3, ZNF813, CRB1, SGSH, PPIAL4H, MTOR, TRPM8, SLC22A10, ALG6, WNK4, RFPL2, PPP1R13B, ANKEF1, PAMR1, CUBN, SIPA1L1, ALG11, GPR176, TNR, FAM221B, RPS27, C2, PKHD1, CSK, DHRS7, KMT5A, OR4K1, GALC, THAP8, ALDH4A1, SPOCK3, RNF113A, HPCAL4, NLRP4, NDST3, CATSPER4, EPPK1, GAL3ST2, ADAMTS14, LAMB3, ADGRB1, COG1, FBXO39, MIOX, ODAM, DNAH12, UNC13B, CD300LB, PHYHIP, TMEM123
